Paper: PMC5089977
Source: Rummagene, which extracts columns of genes from supplementary tables. Genes are given as human symbols even where the study used another organism, and not in the table's order.

Column: Table_5.DOCX-0-Supplemental_Table_5_Protein_Expression_Correlated_with_Immunosenescence_3
Caption: Click here for additional data file
Genes (12): COPS2, AHR, RPL35A, SATB1, SPTLC2, APOBR, ALDH5A1, HMCES, AGPS, CEBPD, ATL3, DNPEP

Column: Table_5.DOCX-0-Supplemental_Table_5_Protein_Expression_Correlated_with_Immunosenescence_6
Caption: Click here for additional data file
Genes (16): ADGRG1, CD2, IDS, APOL2, UPP1, GBP1, RNF213, ARHGAP30, MROH1, AGA, WDR55, LYAR, GZMH, NHERF1, PYHIN1, PPP1R18

Column: Table_7.xlsx-c2_cp_kegg_v5_0_symbols_MTZ_Fil-Unnamed_11
Caption: Click here for additional data file
Genes (6): RAF1, INHBB, OR4D2, PLA2G12B, XCR1, VASP

Column: Table_7.xlsx-c2_cp_kegg_v5_0_symbols_MTZ_Fil-Unnamed_12
Caption: Click here for additional data file
Genes (5): RDX, INHBC, OR4D5, PLA2G1B, VAV1

Column: Table_7.xlsx-c2_cp_kegg_v5_0_symbols_MTZ_Fil-Unnamed_13
Caption: Click here for additional data file
Genes (5): PLA2G2A, VAV2, RHOA, OR4D6, INHBE

Column: Table_7.xlsx-c2_cp_kegg_v5_0_symbols_MTZ_Fil-Unnamed_14
Caption: Click here for additional data file
Genes (5): KDR, OR4D9, PLA2G2C, VAV3, ROCK1

Column: Table_7.xlsx-c2_cp_kegg_v5_0_symbols_MTZ_Fil-Unnamed_15
Caption: Click here for additional data file
Genes (5): PLA2G2D, OR4E2, VCL, KIT, ROCK2

Column: Table_7.xlsx-c2_cp_kegg_v5_0_symbols_MTZ_Fil-Unnamed_16
Caption: Click here for additional data file
Genes (5): KITLG, RRAS, VEGFA, PLA2G2E, OR4F15

Column: Table_7.xlsx-c2_cp_kegg_v5_0_symbols_MTZ_Fil-Unnamed_17
Caption: Click here for additional data file
Genes (5): RRAS2, LEP, OR4F16, PLA2G2F, VEGFB

Column: Table_7.xlsx-c2_cp_kegg_v5_0_symbols_MTZ_Fil-Unnamed_18
Caption: Click here for additional data file
Genes (5): SCIN, LEPR, PLA2G3, VEGFC, OR4F17

Column: Table_7.xlsx-c2_cp_kegg_v5_0_symbols_MTZ_Fil-Unnamed_19
Caption: Click here for additional data file
Genes (5): PLA2G4A, LIF, SLC9A1, OR4F3, VTN

Column: Table_7.xlsx-c2_cp_kegg_v5_0_symbols_MTZ_Fil-Unnamed_22
Caption: Click here for additional data file
Genes (5): SSH1, PLA2G5, OR4F6, ZYX, LTA
